Source: Rummagene, which extracts columns of genes from supplementary tables. Genes are given as human symbols even where the study used another organism, and not in the table's order.

Genes (26): B3GALT1, BIRC3, CCDC34, CEND1, CRYBA1, DYSF, GFUS, GNG7, HLA-DRB1, IMMT, KIF24, LRP5, MARCHF3, MZF1, NADK2, NMUR1, OR4M1, OSBPL5, RARS1, TBL1X, TENM4, TMEM187, TP63, TSACC, TSPY2, TUBAL3
Column: 13755_2024_275_MOESM3_ESM.docx-0-UCSC_Reference_gene_name

Paper: PMC10948706
